Source: Rummagene, which extracts columns of genes from supplementary tables. Genes are given as human symbols even where the study used another organism, and not in the table's order.

Genes (78): ACOX2, AKAP17A, ALDH3B1, ANAPC5, APOL2, ARGLU1, ARPC1A, ATG5, CDKN2AIP, CIAO1, COL1A1, COMMD4, CPSF1, CTDNEP1, DDR2, DIAPH1, DIP2C, DOP1B, EIF2S3, ELMOD2, EMD, EPRS1, FADS3, FKBP10, GARS1, GMDS, HARS2, HAUS8, HDGFL3, HNRNPC, HSPD1, HUWE1, ISLR, MAN1A1, MFAP1, MICALL2, MRPL21, MRPL39, MRPS2, MRPS23, MT-CYB, NCBP3, NDUFA12, NDUFV1, NFX1, NRBF2, NSDHL, PAPOLA, PLCD1, POGLUT3, POGZ, POLD2, PPP2R5A, PRKCA, PTPN13, RBM22, RPS24, RRP1, RRP8, SDSL, SEC61B, SLC25A1, SLTM, SNAP29, SNF8, SNRPA, SNX30, SRPRB, SURF4, SYAP1, SYNE1, SYNE3, TMEM167B, TRA2B, TRAPPC5, TXNL1, USP25, YIPF3
Column: 41591_2023_2401_MOESM1_ESM.pdf-103-Gene_names
Caption: ultra-rapid WGS cohort (n = 290), compared to previous ultra-rapid ES cohort (n = **1**)  Supplementary Tables 1–5

Genes (77): ABI1, ADAM17, ADPRH, AIMP1, ARL15, ASH2L, ATP13A1, ATP5PD, AZI2, BCL10, CANX, CAP2, CCDC50, CCNYL1, CDC5L, CHD1, CHMP3, CPSF3, CPSF4, CSNK1D, CUL2, DDAH1, DIS3, DMXL2, DOLPP1, DRG2, ELP1, ERCC2, ERG28, ETFA, FAM114A2, FASN, GNAI2, GOT2, HIBCH, HMGN2, IARS2, L3HYPDH, LIG3, LUC7L, MAT2B, MDH2, MRRF, MRTO4, MTA2, NDUFA10, NDUFB7, NDUFS2, NMT1, NUCLEOLIN, NUDCD3, NUDT16L1, PARP9, PGP, PHF6, PLCB3, POLR1C, PPA1, PPOX, PPP4C, PREP, PUS7, RAB33B, REXO2, RIC8A, RTF2, SIAE, SMARCA1, SMG5, STAT6, TCF25, TIAL1, TPM4, UBXN6, VPS25, VRK2, XRN1
Column: 41591_2023_2401_MOESM1_ESM.pdf-104-Gene_names
Caption: ultra-rapid WGS cohort (n = 290), compared to previous ultra-rapid ES cohort (n = **1**)  Supplementary Tables 1–5

Genes (78): ABCC1, ABHD10, AIFM1, ATG2A, ATP5MF, ATRAID, AVEN, BCAP31, CARM1, CCDC134, CHD1L, CTBP2, DCAKD, DDX23, DHX8, DIS3L2, DNAJC2, EIF5, FLNA, FMR1, FRRS1, GALK1, GNA12, GPR180, HNRNPK, HSP90AA1, IGHMBP2, INTS1, ITGA4, LDAH, LEMD3, MAPK7, MATR3, MRPL4, MRPL44, MRPL54, MRPS10, NAGPA, NBAS, NFYC, NNT, OGDH, PAWR, PFKL, PIP5K1A, PLEKHF1, PSMD5, PTBP3, RBBP4, RBM8A, RFC5, RHBDD2, RPL32, RRS1, RUSF1, SF3B3, SH3GL1, SPG7, SSU72, TBCC, TDRD3, TFIP11, TGM2, THY1, TJP1, TMED2, TMEM209, TRAF6, TRIM2, TUBG1, TUBGCP3, U2SURP, UCHL5, VPS8, WDR45, WDR82, ZHX3, ZNF346
Column: 41591_2023_2401_MOESM1_ESM.pdf-105-Gene_names
Caption: ultra-rapid WGS cohort (n = 290), compared to previous ultra-rapid ES cohort (n = **1**)  Supplementary Tables 1–5

Genes (78): ABHD4, AGL, ALDH16A1, ANKZF1, APEH, ARHGEF11, ARPC1B, ATF7, B4GAT1, BCCIP, CASP7, CBX8, CNOT3, CNP, COPG2, CS, CTU1, CYB5R2, DCAF5, FAM234A, FMC1, FRMD8, HDDC3, IRF2BP2, MRI1, MRPL12, MRPL28, MRPL3, MRPL55, MRPS15, MRPS7, MTA1, MTIF3, MYO1B, NBN, NCAPD2, NDUFA13, NUDCD1, OBSL1, PAICS, PAK1IP1, PARN, PCF11, PHB2, PLOD3, PRPF40A, RAC1, RACK1, RANBP1, RBBP5, RETREG2, RGL2, RIN1, RNASEL, RNF40, RPL30, RPS15, SAE1, SEPTIN11, SLC25A12, SMG1, SNRPC, SRSF3, STIM2, STK17B, TIA1, TMEM222, TNPO2, TTC39B, TTC7B, WASHC5, WASL, WDFY3, WDR48, WDR77, YARS2, ZW10, ZWILCH
Column: 41591_2023_2401_MOESM1_ESM.pdf-106-Gene_names
Caption: ultra-rapid WGS cohort (n = 290), compared to previous ultra-rapid ES cohort (n = **1**)  Supplementary Tables 1–5

Genes (77): ABI2, ACTG1, ADK, AHCYL1, AKTIP, ANXA4, ASF1A, BABAM2, BMP1, C4A, CDKAL1, CNOT1, COL4A2, COPS4, CORO7, CPQ, CTSD, CYP20A1, DCUN1D1, DDX19B, DDX3X, DDX42, DLG5, EDC4, EIF3D, ETFB, FLII, GLG1, GPT2, GSTK1, HADH, HSD17B10, HTT, ILKAP, KLHL22, MAEA, MECR, MRPL30, MRPL38, MRPS25, NDUFA7, NDUFAF2, NDUFAF7, NDUFS1, NRAS, NUDC, NXN, OSBPL5, PELP1, PI4KA, PIP4K2C, RBM10, RETSAT, RINT1, RPRD1B, RTCB, SAMM50, SART1, SBF1, SDHB, SH3RF3, SHC1, SLC25A51, SLC66A3, SNAP47, SPNS1, SSBP1, SSRP1, ST13, STXBP3, TECR, THOC2, TMPO, USP32, VIRMA, WDR12, ZFYVE26
Column: 41591_2023_2401_MOESM1_ESM.pdf-107-Gene_names
Caption: ultra-rapid WGS cohort (n = 290), compared to previous ultra-rapid ES cohort (n = **1**)  Supplementary Tables 1–5

Genes (78): ACAA1, AIMP2, ALG2, AMDHD2, ATP9B, BLVRA, CAD, CBR3, CBX3, CISD1, CRNKL1, CTNNB1, DHRSX, DHX36, DNAAF5, ECHS1, EGLN1, EHBP1, EHD4, ETHE1, FAHD2A, FBXO3, FZD2, GAMT, GORAB, KDM5C, KGD4, LONP1, LRRC41, LTBP2, MAP3K2, MAPK14, MRPL16, MRPL37, MRPL45, MRPS24, MSH2, NAP1L1, NCAPG, NIT1, NMNAT1, NONO, NUDT5, PCBP1, PCNA, PLEKHA2, PPP6C, PQBP1, PRPF38A, PRPF6, RALY, RAP2A, RAPH1, RBM15, RBM39, RCC1L, RFC2, RNF213, RPS12, SCAI, SELENOT, SETX, SIRT2, SMARCA4, SMCHD1, SNX4, STK38, TMEM120A, TRMT1L, TTC28, TTC5, TWF2, USP9X, WIZ, XPO7, YBX3, YWHAZ, ZMYND11
Column: 41591_2023_2401_MOESM1_ESM.pdf-108-Gene_names
Caption: ultra-rapid WGS cohort (n = 290), compared to previous ultra-rapid ES cohort (n = **1**)  Supplementary Tables 1–5

Genes (78): ADAM12, ALS2, API5, ARFGAP2, ARFRP1, ARPC5, ATAD3A, ATF2, ATG2B, ATP2A2, BCLAF1, CAMK2G, CARNMT1, CIC, CLIC4, CRTC3, CTBS, CUL4A, CUTC, DDX39A, DDX46, DHX38, DLAT, DNAJC8, EIF3M, EXOG, FZD1, GAR1, GGT7, GOLPH3L, HDAC2, HEATR3, HIRA, HNRNPH1, IFT172, IFT22, KHNYN, MPST, MRPS11, MRPS18A, MRPS18B, MRPS22, MTCH2, NARS1, NCBP2, NDUFS7, NR3C1, POLR2E, PPM1B, PRKACA, PRORP, PRTFDC1, PTDSS1, QDPR, RBM25, RBM27, RBM5, RBMX, RGS12, RPL22L1, RRP1B, RUFY1, SFPQ, SIRT3, SLK, SNX33, SUPT5H, TEP1, TMA7, TMEM11, TP53RK, UBASH3B, UPF2, UQCRC2, USP4, WDR70, WTAP, ZC3H11A
Column: 41591_2023_2401_MOESM1_ESM.pdf-109-Gene_names
Caption: ultra-rapid WGS cohort (n = 290), compared to previous ultra-rapid ES cohort (n = **1**)  Supplementary Tables 1–5

Genes (77): ACOT9, ACTL6A, AHCY, ALDH2, ANKRD28, AQR, ARHGAP22, ARHGEF18, ATXN3, BRCC3, BRD4, BUB3, C3, CDIPT, CDK19, CDK5RAP3, CHID1, CHMP2A, CROCC, CSTF3, DENND4C, DNAJC9, DUSP22, DVL2, ENY2, FADS2, FARSA, FKBP3, GCFC2, GEMIN8, GNL1, GNPDA1, HLTF, HNRNPA2B1, IAH1, IDH2, IFT74, KIF14, LIMD2, MPG, MRPS9, MYL9, NCAPH, NCK1, NOP10, OSGEP, OTULIN, PABPN1, PHF14, PNPT1, PPIH, PPP1R7, PRCP, RBM7, RPS6KA4, SAFB2, SAP18, SIRT1, SLC15A4, SSB, STK4, STX18, SUCLG2, TCEAL4, TMEM147, TMEM201, TRIM21, TSNAX, UXT, VAC14, XRCC5, YIF1B, ZC3H13, ZCCHC24, ZFYVE27, ZNF207, ZRANB2
Column: 41591_2023_2401_MOESM1_ESM.pdf-110-Gene_names
Caption: ultra-rapid WGS cohort (n = 290), compared to previous ultra-rapid ES cohort (n = **1**)  Supplementary Tables 1–5

Genes (77): ACIN1, ARHGAP12, CDC16, CEBPB, CERS6, CNOT2, CNPY3, COA7, CORO1A, CORO2B, CPOX, CPSF2, CREB1, CTCF, CTSC, DAP3, DDB1, DERA, DGAT1, DHX9, DKC1, EIF4A3, FBXL20, FBXO7, FBXW5, FUBP1, GLOD4, GOSR1, GSK3B, GTF3C2, HNRNPLL, ILK, KIF1B, LAMA4, LMNB2, LYRM4, MAPKAPK3, MDH1, METTL15, MPDU1, MPHOSPH8, MRC2, MRPL1, MRPL58, MTREX, NAPA, NAT14, NDRG1, NDUFB10, NUCKS1, NUMBL, OAT, P4HA2, PARP12, POU2F2, PPP1R37, PPP2CB, PPP4R2, PRKCD, PRKRA, PRPF8, QRICH1, RANBP6, RASA1, SAR1B, SDHA, SLC25A10, SLC25A5, SMARCA5, SMARCAD1, SRA1, TACC2, TMEM214, TNPO3, VAMP4, XXYLT1, ZNF512
Column: 41591_2023_2401_MOESM1_ESM.pdf-111-Gene_names
Caption: ultra-rapid WGS cohort (n = 290), compared to previous ultra-rapid ES cohort (n = **1**)  Supplementary Tables 1–5

Genes (77): ABL1, AHDC1, APIP, ATRX, BABAM1, BCAS2, BST1, BTAF1, CCM2, CLIC1, CMTR1, CROT, CTBP1, DARS1, DRAP1, DYRK1A, EARS2, ELP6, ESF1, EXOSC1, FBL, FIG4, GANAB, GGCX, GNAI3, GPD2, GRHPR, GTPBP1, HYCC1, IARS1, JAK1, JMJD8, KCTD3, KHDRBS1, KHSRP, LRCH1, LRSAM1, MAF1, METTL13, MMS19, MRPL23, MRPL34, MXRA8, NCKIPSD, NCOA7, NFATC4, NME3, OSBPL3, PITRM1, PLXNB2, PML, PPIE, PRPF4, PSMD14, RBM26, RDH11, RMND1, RPA2, SF3A1, SMAD3, SMPD4, SNRPA1, SNRPD1, SUGP2, TCERG1, TFCP2, THOC5, TMLHE, TOP2B, UBA2, UBA5, VBP1, VPS28, XAB2, XPO1, XRCC6, YY1
Column: 41591_2023_2401_MOESM1_ESM.pdf-112-Gene_names
Caption: ultra-rapid WGS cohort (n = 290), compared to previous ultra-rapid ES cohort (n = **1**)  Supplementary Tables 1–5

Genes (77): ACAA2, ACADS, ACTA2, AGTPBP1, AIP, ARL2, BAZ1B, BUD31, CAND1, CBX1, CUL1, DIAPH2, FAM120A, FOSL2, FSCN1, GGH, GLIPR2, GLUL, GNAS, GPX4, HAUS6, HMGB3, HMGN4, HNRNPA3, HNRNPK, HS2ST1, HTATIP2, IDH3A, ILF3, KDM1A, LLGL1, MAP7D3, MARCHF6, MCTS1, METAP2, MRE11, MRPS30, MVD, NADK2, NDUFC2, NEMP1, NME4, NOP56, NPM3, P3H1, P3H4, PAPSS1, PATL1, PAXBP1, PBRM1, PHLDA1, POLR2K, PPP2R1A, PXMP4, SAFB, SARAF, SARNP, SCLY, SERPINH1, SET, SMNDC1, SNW1, SNX2, SRGAP2, SRSF4, STK11, STMN1, SYMPK, TAF15, TARDBP, TIMM44, TNFAIP8, TRIM28, TRIR, TSLIG2, USP39, USP48
Column: 41591_2023_2401_MOESM1_ESM.pdf-113-Gene_names
Caption: ultra-rapid WGS cohort (n = 290), compared to previous ultra-rapid ES cohort (n = **1**)  Supplementary Tables 1–5

Genes (78): ACADSB, ANKFY1, ARHGEF10, ATG7, BBS1, CCDC71L, CCDC90B, CHD4, COL2A1, CPSF6, DHTKD1, DNAJC21, DPYSL3, DYNLT3, EFTUD2, EIF2S1, EXOSC6, FERMT2, GDE1, GNB1L, HDGF, HNRNPDL, ITPR2, KLHL42, LAMTOR2, LCLAT1, LGALS3, LYRM7, MBOAT2, METAP1, MRPL35, NCOA5, NELFA, NIPBL, NTPCR, PCIF1, PDE6D, PHC2, PHF3, PHF8, POLR2B, PPM1A, PPP1R8, PPP2R5C, PPP3CB, PRAF2, PRMT3, PRRX2, PSMG2, RBM17, RPRD2, RTF1, SARM1, SBF2, SELENBP1, SF3B1, SLC25A32, SLC35D1, SORBS3, SPG21, SRPK2, SRRT, SRSF1, STARD5, STK3, STK38L, SUCLG1, TACC1, TBC1D8B, TFRC, TMA16, TOP3B, TUFM, UBE2L6, UNC119B, UQCRC1, VDAC3, ZBTB47
Column: 41591_2023_2401_MOESM1_ESM.pdf-114-Gene_names
Caption: ultra-rapid WGS cohort (n = 290), compared to previous ultra-rapid ES cohort (n = **1**)  Supplementary Tables 1–5

Genes (78): AACS, AFG3L2, ALDH4A1, ANXA7, ARHGAP24, ARHGEF2, BCKDHA, BCL2, CETN2, CFL1, DCAF11, DDX17, DMAC2L, EEF2K, ELAC2, EP300, FBXO44, GNPAT, GPS1, GSN, GTF2I, HNRNPM, HNRNPU, HSCB, IDH3G, INTS11, INTS7, LRBA, MACROH2A1, ME1, MICAL1, MORC2, MRPL33, MSRB3, MTIF2, NEK9, NELFB, NOC2L, NT5C3A, ORC4, PDPR, PDXP, PEAK1, PLBD2, POGLUT2, PPIL1, PPP4R3A, PRKRIP1, PRPF38B, PYCR2, RALBP1, RIDA, RNASEH2A, SCAF1, SCD5, SH3PXD2A, SIN3A, SLC25A3, SNAP23, SNRNP200, SNRNP40, SPTBN1, SRP14, SRSF5, TAF9B, TAGLN2, TAOK2, THRAP3, TMEM231, TRIP13, TSR1, TUBGCP4, USP7, UTRN, WAPL, XPO5, ZEB1, ZFR
Column: 41591_2023_2401_MOESM1_ESM.pdf-115-Gene_names
Caption: ultra-rapid WGS cohort (n = 290), compared to previous ultra-rapid ES cohort (n = **1**)  Supplementary Tables 1–5

Genes (77): ABCB6, ADNP, ADRM1, AK2, ALYREF, ANKS3, APPL1, ARHGEF17, ARPIN, ATAD3B, ATP5PO, AUH, B3GNT9, CALHM5, CARS1, CCDC25, CHAMP1, CHMP4A, COG3, DECR1, DNPEP, ECM1, ELP2, ELP4, FDXR, GNB1, HIP1, HLA-A, HMBS, HMGCL, HMOX1, HNRNPA0, HNRNPR, JTB, KANK2, KCNAB2, KRAS, KYAT3, MALT1, MCM3AP, NAE1, NCBP1, NELFE, PA2G4, PCNP, PHF2, PHF5A, PLPBP, POSTN, PPCS, PPFIBP1, PRP4K, RAB29, RAD50, RBBP7, RNASEH2B, SAMD9, SCAF4, SCRN2, SLC7A6, SLC9A1, STXBP4, SUPT16H, SUPV3L1, THBS1, THOC6, TJP2, TMEM205, TNRC6B, TNS2, TPCN1, TPMT, TRIM16, UROD, VPS37B, WDR19, YWHAH
Column: 41591_2023_2401_MOESM1_ESM.pdf-116-Gene_names
Caption: ultra-rapid WGS cohort (n = 290), compared to previous ultra-rapid ES cohort (n = **1**)  Supplementary Tables 1–5

Genes (77): ACAT1, ALKBH5, ANP32B, ARMC8, ASS1, BCAP29, CCAR2, CDK12, CERT1, COX7A2L, CPNE3, CSTF1, DCAF8, DVL3, EHD3, EML4, EWSR1, EXOSC7, FDFT1, FGD1, FMNL3, GART, GNB2, GNL3, GNPNAT1, GPX1, GTF3C1, HNRNPL, HP1BP3, INTS10, INTS14, IPO4, IRF2BPL, ITGAV, LMNA, LSM2, LZIC, MAX, MAZ, MGST1, MMUT, MRPS17, MTHFD1, NARS2, NEK1, NGLY1, NHP2, NXF1, OMA1, ORMDL3, PLRG1, PRKAR1A, PRPF19, PTCD3, PTPRM, RAP1GDS1, RHOT2, RXRB, SF3A3, SF3B2, SGF29, SGPP1, SLC61A1, SMC1A, SRRM1, TARS1, TIMM29, TOMM20, UACA, UAP1L1, UBE2O, UBE2V2, UBR2, UBXN7, URB2, WDR5, YAE1
Column: 41591_2023_2401_MOESM1_ESM.pdf-117-Gene_names
Caption: ultra-rapid WGS cohort (n = 290), compared to previous ultra-rapid ES cohort (n = **1**)  Supplementary Tables 1–5

Genes (78): ARPC5L, C15orf40, C8orf82, CHD3, CIAO2A, CNNM3, CNOT9, COMT, CRYZ, CYP27A1, DIDO1, ECH1, EHHADH, ENGASE, FLCN, GADD45GIP1, GAS6, GATAD2B, GBP2, GNPDA2, GRWD1, GTF3C4, GUK1, H6PD, IDH1, INTS2, INTS8, IVD, LARS2, LRRFIP1, MICOS13, MT-ATP6, MT-ND4, NFYB, NIPSNAP1, NOP58, NSMAF, PBXIP1, PGAP4, PHRF1, PIR, POFUT4, PPP1R3D, PRRX1, RAVER1, RPL24, RPL38, SCD, SELENON, SERINC3, SH3D19, SLC11A2, SLC39A11, SMAD4, SMAD5, SMS, SMU1, SNRPD3, SNX21, SNX5, SPECC1, SPTAN1, STAG2, SVEP1, TANC1, TBC1D15, TBC1D5, TBCD, THADA, TMEM33, TOMM40, TSFM, TXNRD2, UBLCP1, WARS1, WBP11, WDR24, ZFYVE21
Column: 41591_2023_2401_MOESM1_ESM.pdf-118-Gene_names
Caption: ultra-rapid WGS cohort (n = 290), compared to previous ultra-rapid ES cohort (n = **1**)  Supplementary Tables 1–5

Genes (78): ABCC4, ACADM, ACSL3, ACVR1, AKR1C2, ANO6, ARAP1, ARF5, ARNT, BAG1, BAIAP2, BPHL, CCAR1, CCDC47, CCDC9, COQ8B, CTDSPL2, CTNNBL1, CXXC1, DEK, DIPK1A, DOCK11, ECHDC1, FAP, GGCT, HACD4, IGFBP3, IMPDH1, INTS3, INTS4, IPO9, ITGA3, LARS1, LSM14B, LSS, MANBA, MDN1, MPI, MRPS26, MRPS35, MTA3, NAB2, ORC5, PCID2, PFAS, PLXND1, POTEJ, PPP1R21, PPP2R5D, PRPF31, PUS1, RABGAP1, RAP2C, RCC1, RFTN1, RNMT, RPL36AL, SART3, SEPHS1, SLC2A1, SPTAN1, STAT5B, SYF2, TAF12, TBC1D4, TGFBR1, THAP11, TIMP2, TLK2, TOR2A, TPI1, TRAP1, UNK, UQCRQ, VKORC1L1, YARS1, YWHAQ, ZMYND8
Column: 41591_2023_2401_MOESM1_ESM.pdf-119-Gene_names
Caption: ultra-rapid WGS cohort (n = 290), compared to previous ultra-rapid ES cohort (n = **1**)  Supplementary Tables 1–5

Genes (77): ACAD8, ADAR, AGPS, AKR1A1, ANK2, ASNS, ATP5MK, BAX, CAT, CHMP6, CLCN6, COPS3, COQ5, CUL3, DARS2, EBP, ELP3, EP400, ERI3, ESYT1, EYA3, FARP2, FEN1, FOCAD, FUS, FYN, HCFC1, HDAC1, HNRNPD, IFT80, INPP1, INTS6, IPO7, ITPRIPL2, KDM5A, LANCL1, LSM8, MAP4K4, MBD3, MIOS, MRPL17, MRPS31, MYO1E, NAGA, NASP, NFKB1, NT5DC3, PCYT2, PDHA1, PDRG1, PIP5K1C, PMVK, PPID, PRKCSH, PSME2, PTGR3, RAP1A, RECQL, RING1, RNH1, RPA1, SCP2, SEMA3C, SFT2D2, SGCB, SH3PXD2B, SMC3, SNTB1, SON, SP100, TBC1D2, TGFB1I1, THOC7, UBE2E2, VPS26B, VPS36, ZDHHC20
Column: 41591_2023_2401_MOESM1_ESM.pdf-120-Gene_names
Caption: ultra-rapid WGS cohort (n = 290), compared to previous ultra-rapid ES cohort (n = **1**)  Supplementary Tables 1–5

Genes (77): ACACA, AKR7A2, AS3MT, ASMTL, BBS2, BDH2, C1RL, CASP3, CENPB, CNOT12, CTDSP2, DDX28, DENND2B, DHRS1, DOCK1, DTYMK, ECI2, ELOVL5, EXOSC5, FIS1, FN3KRP, FST, FYCO1, GCAT, GGA2, GTF3C3, HACL1, HIKESHI, HNRNPC, HNRNPH2, IFT81, IRF9, ITPK1, LRP1, LZTFL1, MGME1, MIF4GD, MRPL18, MRPS12, MRPS5, MRPS6, MSH3, MT-ND1, MTX3, MYG1, NELFCD, NUBPL, P3H3, PALM2AKAP2, PCBP4, PDLIM1, PDS5B, PEPD, PPIL3, PPP5C, PPWD1, RBMS3, RNASEH2C, SDHD, SIRAL1, SLC25A13, SMAD2, SP1, SRP19, STAG1, SUMF1, TATDN1, TBCEL, TEAD1, THOC3, TMEM263, UBA3, UBE2I, UQCC2, VTA1, ZC3HC1, ZCCHC3
Column: 41591_2023_2401_MOESM1_ESM.pdf-121-Gene_names
Caption: ultra-rapid WGS cohort (n = 290), compared to previous ultra-rapid ES cohort (n = **1**)  Supplementary Tables 1–5

Genes (77): ACAD11, ACTR6, ADCY9, ADD1, AGPAT4, AHNAK2, ALDH9A1, APEX1, ARID5B, BCAT2, BNIP1, BRD3, CARS2, CBX5, CCDC51, CERCAM, DAZAP1, DBR1, DOCK6, DSTN, EEFSEC, EZR, FHOD1, GPHN, GPNMB, GTPBP6, GUF1, HIBADH, HPRT1, HSD3B7, IFT70A, IMPDH2, INTS5, MTHFD2, NDUFB4, NDUFB9, NFIC, OSBPL6, PALLD, PCCB, PDHB, PDP1, PGM2L1, PLEKHA5, PLEKHO2, PPT1, PTEN, PTPMT1, PTPRA, QTRT1, RFC1, RPP38, SCCPDH, SF3A2, SH3GLB2, SHMT1, SLC27A1, SLC27A3, SLC5A3, SNRPD2, STON1, SUOX, TACO1, TARBP1, TCEA1, TMT1A, TSLIG3B, TUT1, TXLNG, UBA7, VKORC1, VPS13C, VPS72, WDR33, YBX3, YEATS2, ZFC3H1
Column: 41591_2023_2401_MOESM1_ESM.pdf-122-Gene_names
Caption: ultra-rapid WGS cohort (n = 290), compared to previous ultra-rapid ES cohort (n = **1**)  Supplementary Tables 1–5

Genes (76): AASS, ALAD, AP5B1, ARL3, ARPC3, CDH11, CELF1, CNOT6L, COL12A1, COL5A1, COPS7B, COQ3, CPD, CRIPT, DBT, DCTN3, DYNC2H1, ERBB2, FHL3, GABPA, GALC, GLYR1, ITGB5, ITIH2, KBTBD2, LRRFIP1, MAN2C1, MCCC2, MCUB, MEGF6, METTL26, MMAB, MON1A, MRPL43, MRPS21, MTARC2, NT5C, NUDT16, OSBPL1A, PCYOX1L, PFDN1, PGAM5, PHLDA3, PITPNM1, PJA1, PLD3, PLEKHG2, PLOD1, PPA2, PSIP1, QKI, RAB8B, RAP2B, RHOA, ROBO1, RPP25L, SARS1, SERAC1, SFXN3, SGCD, SGPL1, SLC16A1, SLC9A6, SLFN5, SNTB2, SRR, SUB1, TAPBP, TBC1D25, TCOF1, TRAPPC6B, TRIM5, U2AF2, UBTF, WIPF1, ZNF503
Column: 41591_2023_2401_MOESM1_ESM.pdf-123-Gene_names
Caption: ultra-rapid WGS cohort (n = 290), compared to previous ultra-rapid ES cohort (n = **1**)  Supplementary Tables 1–5

Genes (77): ACAT2, ACSF3, ACTN1, ADO, ALG8, ANP32E, ATP1B1, BACC1, BICC1, CASP4, CDA, CELF2, CFDP1, CLN5, COL5A2, COLGALT1, CPT2, CRBN, DALRD3, DCPS, DENND6A, DGLUCY, DNAJC19, DNPH1, DSE, FADS1, FBLN2, FBXO4, FLNB, FTO, FUT8, GCDH, GNB4, H2AC21, H3C15, HDHD5, HMGB1, HNRNPUL1, HNRNPUL2, ICAM1, IFITM3, IFT46, IRS2, ISG15, L2HGDH, LBR, LENG9, LIMS2, MFAP4, MRPL24, MRPL53, MYADM, NIPSNAP2, NMI, NUMA1, OPA3, PALM2AKAP2, PEX11B, PLSCR4, PNP, PODN, PRKDC, PTGES3, PTGFRN, RAD21, RECK, RIOK1, SACS, SEH1L, SMYD3, SUN1, TES, TLN2, TMPO, XPNPEP3, ZER1, ZNF133
Column: 41591_2023_2401_MOESM1_ESM.pdf-124-Gene_names
Caption: ultra-rapid WGS cohort (n = 290), compared to previous ultra-rapid ES cohort (n = **1**)  Supplementary Tables 1–5

Genes (77): AARS1, ACAD9, ADARB1, ADD3, ALDH7A1, ALDOC, ANGPTL2, ANTXR1, ATP5PB, BLMH, CD81, CHKB, CHTOP, CMSS1, CNTNAP1, COL6A1, COQ6, CPNE2, CYC1, DDB2, DDX39B, ELF1, EXTL2, FLYWCH2, GJA1, GUSB, HAUS3, HAUS5, HDAC6, HLA-E, HNRNPF, HTRA1, INPP5K, INTS9, KHDRBS3, LAMB1, LMNB1, MANEA, MMP14, MPC1, MPC2, MTCL1, MYH11, NNMT, OARD1, OXCT1, PARP1, PAXX, PBX1, PCDH18, PCOLCE, PFDN2, PHAF1, PRPF18, PXK, RAB3IL1, RUNX1, RXRA, RYBP, SDR39U1, SEC23B, SERPINB9, SHPK, SLC31A1, SLC35H1, SMC6, SRBD1, STAT2, SUN2, TAP1, TAP2, THYN1, TIMM17B, TRAF2, TSPYL5, UGP2, XPOT
Column: 41591_2023_2401_MOESM1_ESM.pdf-125-Gene_names
Caption: ultra-rapid WGS cohort (n = 290), compared to previous ultra-rapid ES cohort (n = **1**)  Supplementary Tables 1–5

Genes (77): ACE, ACOT1, ADGRE5, ALDH1L2, ALDH3A2, AP1S1, ARMC9, ATP5MG, CDK6, COL18A1, COL6A2, COX11, CTSZ, DHODH, DNM1, DTX3L, EDEM2, FBXO17, GAB1, GANAB, GBP1, GGACT, GSDMD, H1-10, H1-2, H1-5, HAUS4, HMGB2, IFI16, IFI35, IFT56, KNOP1, LPCAT2, LRRC32, LSM6, LTF, MEF2A, MPV17, MRPL11, MTHFS, MVK, NES, NRM, PARP14, PC, PCCA, PGM2, PLCB1, PLGRKT, PPP1R11, PSAT1, PSMB8, PSPH, PTK7, PTMS, PXMP2, PYCR1, RAB30, RAB31, RASSF2, RBL2, RCE1, ROR1, SDHC, SF3B6, SIRPA, SLIT2, SNU13, SPOCK1, SSPN, TMEM14C, TMEM97, TSR2, TXNL4A, WDR91, ZFP36L1, ZNF706
Column: 41591_2023_2401_MOESM1_ESM.pdf-126-Gene_names
Caption: ultra-rapid WGS cohort (n = 290), compared to previous ultra-rapid ES cohort (n = **1**)  Supplementary Tables 1–5

Genes (76): ADGRA2, AEBP1, AK4, ALDH1B1, ANP32A, BBS9, BCKDHB, BSCL2, CCDC97, COL16A1, CRIP2, CTSL, CYCS, D2HGDH, EFNB1, EPB41L2, EPHB3, ERAP1, FBXW9, H1-0, H1-4, H4C1, HDAC3, HNRNPA3, IGFBP7, IL6ST, ILRUN, KYAT1, LOXL3, LRRN4CL, LSM4, MACROD1, MCAM, MEST, MMP2, MRTFB, MTSS2, MYLK, NAPRT, NDUFA2, NEK6, NFKBIE, NQO1, NSMCE3, NSUN6, OLFML3, OVCA2, PIGQ, PLEKHF2, PLOD2, PLPP3, PPL, PSMB10, PSMB9, PTPRG, QTMAN, RAC2, RCAN2, RCC2, SELENOH, SERPINF1, STING1, TBCA, TBL1X, TBL1XR1, TGFBI, THBS2, TMEM168, TMEM62, TPM4, TRAF5, TREX1, UQCR10, VARS2, XPC, ZNF22
Column: 41591_2023_2401_MOESM1_ESM.pdf-127-Gene_names
Caption: ultra-rapid WGS cohort (n = 290), compared to previous ultra-rapid ES cohort (n = **1**)  Supplementary Tables 1–5

Genes (77): ALDH6A1, ALKBH8, APOBEC3F, ATP5MJ, BDH1, BTN3A3, C1S, CASP1, CCDC80, CEP78, CKB, CNEP1R1, COL3A1, COL6A3, COL7A1, COX6C, CTHRC1, DAAM2, DCN, DCXR, DHCR24, DPYD, EFEMP1, ETV6, FAM162A, GHDC, H1-3, HDAC5, HFE, HLA-B, HLA-C, ITGA11, LDB1, LMCD1, LUM, MCCC1, MRPL51, MYO19, NAP1L1, NFIX, NHSL2, OPLAH, PCK2, PDCD4, PDE1C, PDGFRB, PFDN6, PHGDH, PHYHD1, PPP1R14B, SAMHD1, SEMA7A, SERPING1, SLC1A3, SLC35F5, SLC9A9, SLIT3, SMDT1, SNRPE, SNRPF, SNX18, SNX25, THEM6, THNSL1, TMEM119, TMEM167A, TNC, TNS3, TPST2, TRIM44, TRPV2, TTC19, TYMP, VAMP5, VASN, WDR54, WDR81
Column: 41591_2023_2401_MOESM1_ESM.pdf-128-Gene_names
Caption: ultra-rapid WGS cohort (n = 290), compared to previous ultra-rapid ES cohort (n = **1**)  Supplementary Tables 1–5

Genes (28): ADCY7, AIG1, AKR1C3, ATM, C1R, CMTR2, COL14A1, COL15A1, COL8A1, CRIP1, CSRP2, CTH, CTSK, DAG1, DPM3, EDIL3, ENPP1, GXYLT2, H1-1, INO80, LRRC15, MYO1D, PTGIS, SLC25A40, TENM3, TP53I11, TTC38, UNC5B
Column: 41591_2023_2401_MOESM1_ESM.pdf-129-Gene_names
Caption: ultra-rapid WGS cohort (n = 290), compared to previous ultra-rapid ES cohort (n = **1**)  Supplementary Tables 1–5

Paper: PMC10353936 (part 3 of 3)
